Source: Rummagene, which extracts columns of genes from supplementary tables. Genes are given as human symbols even where the study used another organism, and not in the table's order.

Genes (10): CRYAB, ELN, FGF7, HBEGF, IL1B, IL6, ITGA8, POSTN, VCAM1, VIM
Column: main.nxml--Unnamed_0
Caption: and POSTN (highly expressed in fHCFs), are shown in Supplemental Figures 5A and 5B. **Table 2**  Summary of 10 Representative Genes, Their Expression Level (RNA-Seq), and Chromatin Profiles (ATAC-Seq, H3K4me3, and H3K27me3)VIMAdultPOSTNHBEGFIL6FGF7ITGA8ELNCRYABIL1BVCAM1

Paper: PMC6113540
